Source: Rummagene, which extracts columns of genes from supplementary tables. Genes are given as human symbols even where the study used another organism, and not in the table's order.

Genes (7): GCNT2, B3GALT6, B4GALT1, ARSA, LARGE1, GALNT9, GALNTL5
Column: pone.0005324.s003.doc-0-Gene
Caption: to determine if, when, and where these genes were expressed in the developing brain (**Table S3**)  Summary of expression analysis by RNA in situ hybridization during murine brain development of glycobiology-related genes associated with autism. Genes from de novo occurring copy-number changes are in bold. CNS: central nervous system, PNS: peripheral nervous system, MGE: medial ganglionic eminence, DG: dentate gyrus.(0.03 MB DOC)  Click here for additional data file

Paper: PMC2683930
